Paper: PMC6535221
Gene lists read by software from the paper's tables and supplementary files (Rummagene). Names were converted to human gene symbols, whatever the organism studied; row order is not kept.

Column: peerj-07-6938-s001.xlsx-Table_S2-Unnamed_15
Caption: mRNA transcripts were up-regulated and 133 were down-regulated in the PG ewes (Fig. 2A, **Tables S1**)  Raw data applied to the screening and functional analysis of differentially expressed genes in PG and MG in the follicular and luteal phases, respectivelyTable S1: Differentially expressed lncRNAs in the follicular phaseTable S2: Differentially expressed mRNAs in the follicular phaseTable S3: Differentially expressed lncRNAs in the luteal phaseTable S4: Differentially expressed mRNAs in the luteal phaseTable S5: The DE-mRNAs GO enrichment analysis in the follicular phaseTable S6: The DE-mRNAs GO enrichment analysis in the luteal phaseTable S7: KEGG enrichment analysis of mRNAs in the follicular phaseTable S8: KEGG enrichment analysis of mRNAs in the luteal phaseTable S9: The DE-lncRNAs target genes GO enrichment analysis in the follicular phaseTable S10: KEGG enrichment analysis of lncRNAs in the follicular phaseTable S11: The DE-lncRNAs target genes GO enrichment analysis in the luteal phaseTable S12: KEGG enrichment analysis of lncRNAs in the luteal phaseTable S13: The network between DE-mRNAs and DE-lncRNAs in the follicular phaseTable S14: The network between DE-mRNAs and DE-lncRNAs in the luteal phase  Click here for additional data file
Genes (99): ABAT, ADGB, AGTR2, ASPM, ATG9B, ATP6V0A4, ATP6V1G3, B4GALNT2, BHMT, C11orf16, CA4, CAPSL, CCDC178, CCNA1, CCNO, CDC20, CDC20B, CENPF, CFAP144, CLDN8, COL9A2, CRHR2, CYP1A1, DDC, DEPDC1, DEPDC1B, DNAH10, DNAI2, DNASE2B, DPY19L2, DRC3, E2F7, EDIL3, ELOVL7, ERICH2, FAM177B, FBXO43, FNDC11, FOXN4, FSTL5, GLB1L3, GMNC, GRM4, HIPK2, HORMAD2, IL36R, LENEP, LRRC23, MARCO, MCCD1, MCIDAS, MEST, MT-CO3, MYB, MYCL, MYO1H, MYO7B, NCAPG, NDC80, NEK2, NFKBIZ, NMRK2, NSG1, OIP5, PDCL2, PDZK1, PHGDH, PIWIL2, PLK4, PPP1R1B, PRC1, PRLH, PRSS55, PTGS2, PTH2R, RAB17, RDH12, RIBC1, RIBC2, S100G, SERPINA12, SERPINA5, SERPINB12, SLCO4A1, SLITRK1, SPATA18, SSC4D, TMEM132B, TMEM212, TMEM213, TNMD, TNN, TOP2A, TTLL6, VWA2, WDR72, ZBBX, ZNF134, ZPLD1

Column: peerj-07-6938-s001.xlsx-Table_S4-Unnamed_15
Genes (594): ABCA9, ABCB5, ABCC1, ABHD11, ACAD9, ACCSL, ACO2, ACP3, ACP5, ACSL4, ACSS1, ACSS3, ADAM22, ADAM23, ADAMTS5, ADCY6, ADGRG1, ADIPOQ, ADIPOR1, ADIPOR2, ADORA1, ADORA2B, AK5, AK7, AK9, AKAP1, AKT2, ALPL, ANGPT1, AP5B1, APLN, APOBEC4, ARF3, ARFGEF3, ARHGDIB, ARHGDIG, ARHGEF19, ASAP2, ATG4C, ATP6AP1, B3GALT6, BAG1, BAIAP2L1, BAMBI, BARX2, BCAR1, BCAR3, BCHE, BDKRB2, BEST2, BEST3, BICDL1, BICDL2, BLTP3A, BNIP3, BRINP2, BRME1, BSPH1, C16orf46, C1R, C1S, C3orf49, C4BPA, C9orf152, CA8, CAMSAP3, CAPN13, CAPN14, CAPN6, CASKIN2, CASP8, CBLC, CBX4, CCDC106, CCDC146, CCDC17, CCDC180, CCDC181, CCDC40, CCDC60, CCDC80, CCL21, CCL5, CCN1, CCND3, CD248, CD82, CDC20B, CDC34, CDC42EP1, CDC50B, CDCA7, CDCP1, CDH17, CDK2AP2, CDKN1A, CDO1, CELSR1, CERKL, CFAP161, CFAP276, CFAP43, CFAP46, CFAP65, CFAP68, CFI, CHCHD10, CHL1, CHRM2, CHRNE, CISH, CLCN3, CLDN7, CLEC4E, CLIC5, CLSTN2, CLUH, CNMD, CNTN1, COL13A1, COL14A1, COL17A1, COL4A5, COL4A6, COL6A5, COMMD6, CPA6, CRACD, CRACDL, CREB3L4, CREM, CRTAC1, CRYL1, CTXND1, CYGB, CYP1B1, CYP24A1, CYP2F1, CYP4X1, DAB2, DACT2, DDR1, DEGS2, DENND3, DGLUCY, DHCR7, DLL4, DNAAF1, DNAH10, DNAH3, DNAH5, DNAH9, DNAI2, DNAI4, DNAJB13, DNAJC25, DNALI1, DPY19L2, DRAP1, DRC1, DRC3, DRC5, DRC7, DSEL, DSG2, DSP, DUSP1, DUSP29, DUSP6, DYDC1, DYNLL2, DYNLRB1, ECHDC3, ECT2L, EFCAB10, EFHB, EHD3, EIF4EBP1, ELAPOR1, ELMO3, ELOVL2, EMP2, ENO4, ENPP4, ENPP6, EPAS1, EPHB2, EPN3, ERGIC1, ESRP2, ETV5, FADS2, FADS6, FAM149A, FAM177B, FAM181A, FANCD2, FASN, FBN1, FGG, FHAD1, FHIP1A, FKBP5, FMO2, FOSB, FOXA2, FOXJ1, FOXRED2, FRMPD2, FSTL5, FURIN, FXYD6, FZD5, G0S2, GAD1, GADD45A, GADD45G, GAK, GALNT13, GALNT2, GALNT6, GAS2L1, GCA, GCNT2, GDF10, GLB1L3, GLIS3, GNA12, GNB2, GPAT3, GPC4, GPD1, GPR37, GPRC5C, GPT2, GRB7, GRIA3, H1-10, H2AC12, HDLBP, HECW1, HES1, HEYL, HFM1, HID1, HMGCR, HNRNPAB, HOATZ, HOMER2, HOOK2, HPCAL4, HPN, HS1BP3, HS3ST5, HSPB1, HYDIN, IBSP, IDH1, IGF2BP3, IHH, IL12A, IL2RB, IL6R, ILDR1, IMPA2, INSIG1, IQGAP2, ITGA11, ITIH2, ITPRID2, JAM2, JUNB, KATNAL2, KCNK18, KCNK5, KCNRG, KDF1, KEL, KGD4, KIAA0930, KIAA1671, KIF1C, KIF6, KL, KLHDC4, KREMEN1, KRT14, LAMP5, LAP3, LAYN, LDLR, LGR5, LINGO2, LLGL2, LMAN1, LMAN1L, LOXL4, LRFN5, LRIG1, LRPAP1, LRRC1, LRRC2, LRRC23, LRRC3, LRRC71, LTBR, LTF, LVRN, LYPD1, MANSC4, MAP3K15, MAP3K19, MAP7, MAPK13, MAPKAPK2, MCIDAS, MCOLN2, MCOLN3, ME3, MED25, MEGF11, MELTF, MEST, MFAP3L, MGST1, MICAL1, MIDN, MKNK2, MLANA, MMP15, MMP2, MMP28, MOXD1, MRAP2, MROH6, MS4A1, MSX1, MT-ND6, MTCL1, MX2, MYB, MYH14, NAA11, NAA60, NAALAD2, NCOR2, NDST4, NEDD9, NEFH, NEK11, NIBAN1, NIBAN2, NPC1, NRK, NUP210L, NWD1, ODAD4, OGDH, OLFML1, P4HA1, PAK4, PANX3, PAX8, PCDH1, PCDH17, PCDH19, PCOLCE2, PCSK1, PCSK7, PCYOX1, PDE1A, PDE6B, PDZK1IP1, PEA15, PENK, PEX6, PFKFB3, PGAM5, PGAP6, PIGQ, PKDCC, PKHD1, PLCD4, PLCH2, PLD1, PLEKHG3, PLPPR1, PLXNB1, PMAIP1, PMCH, PMEL, POSTN, PPIC, PPM1H, PPP1R16A, PPP2R2B, PREP, PRKCH, PRL, PRLH, PROC, PROM1, PROM2, PROS1, PRR15, PSD4, PSMB8, PTBP1, PTGER2, PTPN1, PTPRF, RAB11FIP1, RAB3D, RADIL, RAP1GAP, RASAL1, RASEF, RASGEF1A, RASSF10, RASSF7, RBM46, RBM47, RDH16, RELT, RET, RFX8, RGS14, RGS4, RHBDD2, RHOB, RIBC2, RIPK3, RLBP1, RNASEK, RNF144B, RPL37A, RPS26, RSPH1, RSPH9, RXFP1, RXRG, RYR2, S100A11, S1PR1, SACK1F, SACK1G, SACK1H, SAXO4, SCGN, SCN2B, SCNN1A, SCTR, SCUBE1, SDS, SDSL, SEC14L3, SEC16A, SEL1L3, SEMA3A, SEMA3F, SEMA4A, SEMA4D, SERPINA1, SERPINF2, SFRP2, SGCG, SGMS1, SH2D3A, SH2D4A, SH3RF2, SH3TC1, SHC2, SLC14A1, SLC16A11, SLC16A12, SLC16A5, SLC17A9, SLC23A1, SLC25A6, SLC27A6, SLC30A5, SLC34A2, SLC35H1, SLC39A13, SLC3A1, SLC44A4, SLC4A4, SLC5A1, SLC5A11, SLC60A1, SLC67A1, SLC6A16, SLC6A6, SLC7A10, SLC7A4, SLC7A5, SLC7A7, SLC7A9, SLCO4A1, SLIT1, SMPD3, SMPDL3A, SNAI2, SOWAHA, SOX6, SPA17, SPDEF, SPDYC, SPHK2, SPINT1, SPINT4, SPSB1, SPTBN2, SSH3, ST14, ST6GAL2, STEAP4, STING1, STOM, SUN2, SV2B, SYNDIG1, SYNGR2, SYT13, TARS3, TAX1BP3, TC2N, TDRD10, TEX15, TFCP2L1, TGM3, TIAM2, TIPE1, TLE5, TLNRD1, TLR5, TMC6, TMC8, TMED3, TMEM100, TMEM171, TMEM212, TMEM52, TMEM79, TMPRSS2, TNFAIP6, TNFRSF13B, TNNI1, TNS4, TOB2, TOM1L1, TP73, TPCN1, TPK1, TPST2, TRAF4, TRIL, TRPV6, TSPEAR, TSPYL5, TTC23L, TTC34, TTC39A, TTC7A, TTLL10, TTLL12, TTLL6, TTLL9, TUBA4A, UBA7, UBALD2, UBC, UBXN10, UGT1A1, UNC5CL, UNC93A, VAC14, VASP, VSTM5, VWA7, VWF, WDR38, WFDC10B, WFDC13, WFDC2, YPEL3, ZBTB18, ZBTB7B, ZDHHC14, ZDHHC5, ZFP42, ZNF235, ZNF277, ZNF750

Column: peerj-07-6938-s001.xlsx-Table_S13-Unnamed_5
Genes (40): ABCC3, ABCC4, ACTG1, ACVR1, ATP1B1, BMPR2, CACNA2D1, CALM1, CAT, CCND2, CCND3, CDC20B, CFTR, DHRS3, E2F2, EP300, FOXO4, GABARAPL1, GADD45B, GADD45G, GUCY1A1, HOMER3, HSD17B8, MAD2L1, MYL6, PPP1CB, PPP2R1A, RGS2, SDR16C5, SGK2, SMAD2, SMURF2, SPHK1, TGFB1, TGFBR1, TGIF1, TP53, UGT1A1, YWHAB, YWHAZ

Column: peerj-07-6938-s001.xlsx-Table_S14-Unnamed_5
Genes (145): ABCC1, ABCC4, ACOX1, ADCY5, ADCY9, ADCYAP1R1, ADORA1, AFG2A, APP, AQR, ARAF, ATG13, ATG16L1, ATG3, ATG4B, ATG4D, ATP2B1, BAD, BAMBI, CACNA2D1, CALM1, CAMK2A, CARD9, CASP4, CCL5, CDC25B, CHRM2, CRKL, CTNNBL1, CXCL10, CYP1B1, CYP24A1, CYP4X1, DDIT3, DUOX1, DUOX2, DUSP1, DUSP6, E2F2, EDN1, EFNA1, EFNA4, ESR1, FADD, FGF22, FGFR2, FGFR3, FLNB, G6PC1, GABARAPL1, GADD45B, GLI3, GNB2, GNG13, GRK4, HGF, HSP90AA1, HSP90AB1, IKBKG, IL12RB1, IL1R1, IRAK4, IRF7, IRF9, ITCH, KCNJ6, LIPE, LSM3, LTF, LYPD1, MAP2K4, MAP2K6, MAP3K4, MAP3K6, MAP3K7, MAP4K2, MAP4K4, MEF2A, MET, MFN2, MKNK2, MYC, NAIP, NCBP1, NFATC3, NLRX1, NOD1, NRAS, ORAI1, PDE3A, PDPK1, PFKFB3, PGAM5, PLD1, PPP1CC, PPP1R12A, PPP1R1B, PRPF19, PRPF38B, PRPF4, PRPF6, PTPN11, RAF1, RAP1A, RAPGEF3, RASGRP1, RASGRP3, RASSF10, RBCK1, RBMX, RDH16, RIBC2, ROCK1, ROCK2, RP9, RPS6KA3, RYR2, SART1, SHC1, SLC6A6, SLC7A9, SNRPC, SNU13, SNW1, SRSF9, STING1, STK3, SUFU, TAB1, TBX21, TCERG1, TGFB1, TGFBR1, TLR4, TLR5, TNNI3, TP53, TRA2B, UGT1A1, ULK3, WIPI2, XAB2, YWHAB, YWHAQ, YWHAZ
